Paper: PMC12135361
Source: Rummagene, which extracts columns of genes from supplementary tables. Genes are given as human symbols even where the study used another organism, and not in the table's order.

Column: mmc1.pdf-0-Target; mmc4.pdf-16-Target
Genes (18): TERF1, FAIM, GFRA1, TNFRSF14, BRD2, NEFL, CSF1, ELK1, DLD, MMP10, RBBP9, ASCC1, HNF4A, ST3GAL5, ADGRG2, MYC, KLRB1, PSMD5

Column: mmc4.pdf-10-Unnamed_0
Genes (7): PHYH, CD8A, HMX2, DKK2, DEPP1, CLSTN2, HRG
